Paper: PMC12178783
Gene lists read by software from the paper's tables and supplementary files (Rummagene). Names were converted to human gene symbols, whatever the organism studied; row order is not kept.

Column: HUMU2025-4961883.nxml-Table_1-Gene
Genes (8): DCHS2, CDK12, EPHB1, CDH23, FBN3, BAX, KIF13A, BCL2
